Paper: PMC10760450
Source: Rummagene, which extracts columns of genes from supplementary tables. Genes are given as human symbols even where the study used another organism, and not in the table's order.

Column: Supplemental_Table_S4.xlsx-Table_S4_-146C_T-Unnamed_1
Caption: −146C > T (ELF1, ELF2, ELF4, ETV6) mutant sequences (Fig. 1C,D; Supplemental Tables S3, **S4**)
Genes (449): ERH, NOC3L, RPL26L1, DDX10, RPL38, POLR1C, KLF10, DHX36, AHCTF1, HMGB2, XRCC5, TAF1A, RPS18, PHF2, PPAN, KDM2A, DNAJA3, CCDC137, DDX24, DDB1, PRKDC, TAF4, RPL10A, NCBP1, ZFP91, ARGLU1, KLF3, TEFM, NIP7, NUCLEOLIN, CETN3, RRP1, RPL3, PIP4K2B, PSIP1, DAXX, ARL6IP4, NOP56, RBMX2, MPHOSPH10, ELF1, LUC7L3, ABCF1, MSANTD3, RUNX1, NIPSNAP1, NGDN, CHTOP, ZNF148, SNRPD3, DHX15, EBNA1BP2, SRP72, SSRP1, NPM1, DDX46, TAF9, DDX17, CXXC5, CLK3, RPL7L1, HNRNPK, RPL18A, DDX54, SDAD1, REXO4, LLPH, SNRNP200, USP39, NTHL1, CHAF1A, CENPQ, RPL13, RPL6, H1-1, BOP1, RPS7, RUVBL1, UTP11, BLM, SAMD1, PCBP2, SNRPA, HNRNPU, H1-10, CHD3, RSBN1L, MSH3, MYBBP1A, KLF16, MYH9, KLF13, MLLT10, GNL3L, SMARCA1, ACACA, PRP4K, NAIF1, THRAP3, SMARCA5, UBTF, RPL23A, RRBP1, DDX21, TOP1, RPS13, SRSF4, RPL28, SRRM2, HNRNPM, TAF3, KRR1, FCF1, SRSF2, UBA52, PWP1, NOL12, BCOR, FTSJ3, SNU13, BANF1, POLR1E, NOC2L, NIFK, DDX60L, RPL35, RPL27, RPL37A, CDC5L, RPS14, ZC3HAV1, C1orf35, TOP2A, NOP53, RCL1, RPL18, USP7, H1-2, RPS8, PRPF19, SREK1IP1, SCAF11, ATP5F1A, MYO1C, SRP9, RFC1, TAF6, DEK, RPF2, CIRSR, NOP10, SP1, ZNF335, GNL3, TBC1D10B, IMP3, BRIX1, MPG, ELF4, H2BC12L, PURA, HLTF, EPB41L4B, PRPF6, NUDT21, LYAR, PRDM10, TAF5, RPL22L1, EFCAB11, SF3B1, SDCBP, DDX50, HADHA, THYN1, ZBTB25, SRP14, UTP23, SRSF6, RPS24, SRSF7, MRPL24, MRPL34, SRRM1, FUS, RSBN1, CMSS1, DDX23, TAOK1, RPL22, C19orf53, BAZ1A, HNRNPUL1, UHRF1, FBL, SPOUT1, BMS1, GAR1, TAF1C, HADHB, DDX31, SP110, ZNF281, GPATCH4, ALYREF, POLR1F, VIM, SP3, RPP30, RPL35A, DDX55, HP1BP3, ZBTB7B, CTSK, PIP4K2A, POP4, NOL9, ETV6, ACIN1, HNRNPC, ZBTB7A, PARP1, DDX52, POLR2H, RPL4, DKC1, ZBTB2, SRSF1, KPNA2, XRCC6, FGF2, CENPP, RPL15, SRBD1, TFAM, NOP58, RBM34, RRP8, RFC4, AQR, HSPA9, LRRC59, RRP1B, RPS23, SCAF1, POLG2, SFI1, DDX41, CETN2, B3GALT6, NAT10, GPATCH8, RPS9, PCGF1, HSPA8, FAM111A, RPL8, MRPS5, NUSAP1, AGTPBP1, RPL36AL, HSPA5, EIF6, KRT2, AIM2, TAF1B, RAD23B, RING1, CSTB, MAZ, TAF1D, RSL1D1, ZNF696, NHP2, XRN2, CDK5, U2AF2, NSA2, VEZF1, PHRF1, C2CD5, SP4, LARP7, PRSS3, DHX37, CHAF1B, UTP3, NOM1, FAU, PCBP1, MSH2, RPS15, ELF2, CCDC106, RPL26, RBM14, DNAJC9, DHRS2, ZMYND11, WRN, HJURP, ZNF512B, RPS25, TOP1MT, PAXBP1, ATAD5, TCOF1, RPL10, STEEP1, DDX5, NOLC1, POLR1A, MATR3, RBM25, POLR2E, SPATS2L, BCORL1, HNRNPUL2, MDC1, RPL7, HNRNPH1, DDX56, ZNF639, IMP4, C12orf43, NOL7, DPM1, RP9, SNRPD1, VANGL1, GLYR1, RPL14, RPL24, RBBP4, HSPA1A, FIBP, SPATS2, RBM28, CIBAR1, SP100, POLG, RPS6, HSPD1, ZNF740, ALS2CL, PGAM5, TRA2B, BCLAF1, RPL19, TRIP12, H1-0, RPL31, H1-5, PRPF4, CKAP4, CDKN2AIP, EPB41L5, PC, PRPF40A, DIMT1, TOP2B, CHD2, NKAP, H1-3, RPL17, DCD, RIOX2, BNC2, SURF6, RBBP6, H4C1, CCDC86, RAB11FIP2, RPL29, SFPQ, CTCF, CWC25, PES1, POP1, KRI1, ZBTB48, EFTUD2, CEBPZ, RAB11FIP5, KNOP1, RPS3A, PPIG, ZCCHC17, TFB1M, PRPF8, RPL7A, MKI67, TREX1, XPC, TFPI2, RRN3, CCDC59, PLEKHO1, RPS11, RPL34, RPL23, LIG3, TAF7, EIF5B, SSBP1, PCCA, TFAP4, RUVBL2, POLR1B, NKTR, RRP12, COL6A3, POLR1G, YBX1, GNL2, CHMP4B, MAP1A, RFC5, TTF1, FBLL1, PRPF3, SRPK1, NOP16, PUF60, RPL32, H1-4, PIP4K2C, ZNF638, DDX27, RPL13A, PPP1CB, PURB, KLF12, NOP2, AKAP17A, SRSF5, ZFTA, CNBP, SRP68, BBX, MRPS15, RFC3, DDX18, PPIH, BUD13, KCNN4, RPL27A, L3MBTL3, RFC2

Column: Supplemental_Table_S5.xlsx-Table_S5_-57A_C-Unnamed_1
Caption: “forward” and “reverse” experiments were considered to be positive hits (Fig. 1C–E; Supplemental Tables S3–**S5**)
Genes (555): RNPS1, BHLHE41, SRP14, CBX3, RIOX2, YWHAQ, DIMT1, SPATS2, REXO4, PIP4K2B, EBNA1BP2, POLR2H, RRN3, RSL1D1, RFC4, TAF1C, TPM4, WDR5, RBM28, DHX35, C2CD5, APTX, BLM, DDX10, DNAJC13, C19orf53, TAF7, HNRNPR, HSPD1, MXD4, RPL7A, RING1, CHD2, GAR1, RFC5, CXXC5, ILF2, USF2, RRP1B, NPAS2, DDX46, BANF1, BMAL2, CCDC59, NKTR, MYO1B, MYL12B, PAXBP1, PINX1, APEX1, TAF12, SPOUT1, NAIF1, HDAC1, RPL18A, H1-1, RBM14, RPL15, TFB1M, TFDP1, KPNA2, PURA, RAI14, FGF2, NOL12, SRP68, HNRNPUL1, SMARCA1, XRCC6, TBC1D10B, NUDT21, DEK, RPS9, TEFM, MYBBP1A, HCFC2, RNF2, PPP1CB, HIF1A, LUC7L3, TAOK1, ZNF512B, SAMD1, CENPP, HNRNPM, RPS4X, C1orf35, TAF1D, RPL8, NOM1, RP9, SP110, PDCD11, SRRT, POP4, BANP, GNL3, H1-5, IGHMBP2, HSPA9, HDAC2, DDX21, RRP12, KDM2B, MGA, RRP1, L3MBTL2, BCORL1, TAF5, BCAS2, YBX1, TFPI2, RSBN1, POLG2, ZNF292, C12orf43, RALY, RECQL, UTP23, VIM, CETN2, CLK3, NOP10, RPL35, ELOA, TAF1B, PARP1, SRSF2, UPF1, PURB, MYO1D, RPS7, KMT2B, PCCA, SNRNP70, EFCAB11, ZMYND11, E4F1, PLRG1, PCBP1, RRP8, TOP2A, RPL24, CAVIN1, MSH3, TRA2A, TAF8, RPL6, POLR1F, ATAD5, MATR3, MEN1, CREB1, SP100, THRAP3, ZCCHC17, NOP58, PARP2, SNRNP200, SURF6, RPS15, RPL13A, SRSF3, TOP1MT, EPB41L4B, NOC3L, ZC3H18, RPL17, SRSF1, SRBD1, SUB1, L3MBTL3, KRT6B, CDKN2AIP, SRP9, HADHA, RPL22, DDX31, CCDC86, DST, YTHDC1, TIGD2, DDX27, PRSS3, KNOP1, TPM1, PPP1CC, RPL21, RPL23, H1-10, MYO1C, GPATCH8, PAK1IP1, SNU13, TAF10, TFAM, NKAP, WTAP, SRPK1, DDB1, RPS24, EIF6, BAZ1A, E2F6, CWC25, HNRNPH1, SFPQ, CSNK2B, XAB2, DNAJC9, RPS13, RFC1, RAD23A, HDGFL2, MPHOSPH10, ALYREF, SNRNP40, RSRC1, PRPF40A, SDCBP, ERH, CIPC, TAF1A, SDAD1, RPL27A, H2BC12L, PRPF38B, TRA2B, NCBP1, NOC2L, DKC1, HNRNPAB, POLG, RBBP4, AIM2, UBTF, FCF1, MCCC1, CDK5, AGTPBP1, RPL29, MIDEAS, MYPOP, H1-4, CRNKL1, ARL6IP4, MSH2, RPS11, RBM34, ATP5F1A, DHX8, MLX, AHNAK, PNISR, TFE3, DDX41, SFI1, SVIL, BUD13, RAD23B, TTF1, HNRNPK, TIMM13, UTP3, ACIN1, FAM111A, FAM133B, HADHB, TAF4, RUVBL1, BMAL1, EIF5B, SKP1, TRIP12, RFC2, POLR1C, BHLHE40, SNRPD1, NOP2, RRBP1, RPS23, LACTB, BCLAF1, SGO2, SRSF6, RPLP2, XRN2, HSPA8, TAF2, ZNF639, MKI67, DNAJA1, DDX17, VIRMA, KRR1, DHX15, H4C1, RPL36AL, RPL27, RPS3, TAF15, TMEM43, RPL28, CDC5L, RBBP6, MDC1, BCOR, SRSF10, CHAF1B, CETN3, NIP7, TFIP11, FBLL1, PRPF19, PCGF1, CAPZB, FAU, RPS3A, ILF3, DDX56, TAF11, RPL23A, SRSF5, CEBPZ, CHAF1A, HNRNPD, RUVBL2, RPL10A, POLR2E, DAXX, FUS, SMARCA5, HP1BP3, RPL9, NHP2, PWP1, BMS1, CMAS, TFAP4, DDX5, RPL26L1, TAF9B, SRRM2, NOL6, RBM15, PRPF8, PNKP, H1-2, PABPC4, NUSAP1, PUF60, DDX54, ARGLU1, SF3B1, PRP4K, NUMA1, ACTB, NOLC1, MYH9, LRRC59, ACTN4, DDX18, TOP1, PSIP1, MRPL38, PRPF4, RAB11FIP5, NOL9, HLTF, TOP2B, C14orf93, NGDN, PRKDC, NPM1, DDX55, KRI1, FIBP, JRKL, CBFB, DHX9, HSPA1A, IMP3, MNT, TREX1, WRN, DDX23, PKM, COL6A3, SNRPD2, GLYR1, RPL31, CLOCK, PIP4K2A, BRIX1, NSD2, HNRNPC, GPATCH4, EWSR1, RPS14, EPB41L5, TAF3, NAT10, NSA2, PRPF3, ASPH, RLF, SUPT16H, DDX52, CREB3L1, HS2ST1, CSNK2A1, NUCLEOLIN, DDX24, PRPF6, MRPS5, ISG20L2, IFI16, SSBP1, DHRS2, VANGL1, SF3B2, DDX50, RPL32, RPS2, CCDC137, POLR1G, SRSF9, SNW1, DNTTIP1, RPL37A, RPL11, ZBTB25, CIRSR, PPIH, BBX, BEND3, CREB3L2, LYAR, NOP56, AQR, ABCF1, GNL2, MRPL22, MYC, DHX37, CMSS1, RPS5, SPATS2L, USF1, TFEB, MYO1E, TCOF1, RPS25, RPS20, XPC, CSTB, FTSJ3, SRRM1, POLR1B, KMT2A, RPL10, HNRNPU, CFAP20, RPL34, RBM25, CHMP4B, FBL, ZNF638, POLR1E, TPM3, XRCC5, LLPH, MPRIP, LARP7, YTHDC2, POLR1A, TAF6, PGAM5, DDX60L, NOP16, RACK1, ELAVL1, CPSF6, SRSF11, ATP5F1C, CTCF, IMP4, SRP72, AHCTF1, RPS6, HSPB1, RPS19, KDM2A, USP39, PPIG, GPATCH1, ZBTB2, RBBP5, PHF2, U2AF2, LIG3, UTP11, HSPA5, KRT2, H1-3, EFTUD2, MYH14, NTHL1, RPF2, H1-0, AKAP17A, SYF2, SNRPD3, MAX, RAB11FIP2, RCL1, PCGF6, RPS8, LMNA, RPL19, RCN2, RPL38, PIP4K2C, DNTTIP2, RPL3, RPL7, RFC3, BRD9, NRF1, DNAJB6, RPS18, SON, RPL13, PC, SRSF4, RPL4, SRSF7, ASH2L, MPG, ARNT, NOL7, RPL14, MAP1A, CTSK, CLK2, RSBN1L, PES1, MITF, MYO5A, RBMX2, APOBEC3C, CAPZA1, RPL18, RPL26, NIFK

Column: Supplemental_Table_S3.xlsx-Table_S3_-124C_T-Unnamed_1
Caption: both the “forward” and “reverse” experiments were considered to be positive hits (Fig. 1C–E; **Supplemental Tables S3**)
Genes (566): RPS3A, RPS13, RPS6, RPS3, TCOF1, TEFM, TAF7, RPS19BP1, POLR1D, GTF3C1, SNIP1, PGAM5, ZCCHC17, HMGB2, NOM1, DDX52, RPL3, RBMX2, RNF2, GTF3C3, ZBTB25, MPG, IQGAP1, NHP2, MKI67, SFI1, ZBTB48, RPL13A, YBX1, TAOK1, RPL22, DDX10, YWHAQ, TBC1D10B, CWC25, VEZF1, BCAS2, BNC2, PSIP1, GNL2, NSA2, POLR1E, POLR1A, RBBP5, LUC7L3, DNAJA1, RFC2, DDX23, TFAP4, BCORL1, MYO1E, RFC4, CXXC1, BCOR, SRRM2, TAF1A, RPL38, HSP90B1, DDX55, DDX41, WDR5, TAF12, KPNA4, ZNF512, TAF4, NOP53, VANGL1, MPHOSPH10, XRCC5, PPIG, TOP2B, RBM14, RPL22L1, CIRBP, PDCD11, DDX60L, ZBTB7B, PLEKHO1, KPNA2, TFAM, DHRS2, SNRPD2, PRPF3, CMSS1, TRMT10C, SP1, RPS24, FCF1, DNAJC9, RRP8, RPS7, PPP1CB, RAB11FIP5, NOL7, DDX21, SRP9, MYO1B, SRSF6, IMP3, SLC25A5, KLF13, NSUN4, POLR1B, CIRSR, TFB1M, ZFP37, RPS14, HSPD1, TAF6, HSPA5, CEBPZ, ZCCHC9, CETN2, CENPU, MAP4, RPL23A, RPL27, SRP14, TAF8, RPL11, RING1, KNOP1, TTF1, NOC2L, RAI14, CNBP, HADHB, RRS1, RPL31, PUF60, TAF1B, PCGF1, CHD2, EPB41L5, GNL3, TAF1C, RAB11FIP2, FTSJ3, SURF6, ELOA, HNRNPUL1, DDB1, PIP4K2B, ZMYND11, ZNF668, HNRNPU, RPL35, SRRT, HSPA1A, HSPA8, SDAD1, MATR3, ZFP91, THRAP3, EIF5B, MRPS15, DDX50, RPS11, EEF1G, TPM3, SMARCA5, POLG, SRSF2, PIP4K2A, LIG3, CETN3, RUVBL2, NIFK, NONO, CHAF1B, RAN, FIBP, RPS5, ZNF787, GLYR1, ABCF2, PRPF19, SLTM, RSL1D1, H1-2, ZNF639, RBBP6, BRIX1, RRP12, DDX27, SGPL1, REXO4, ZNF281, PTBP1, HSD17B10, RIOX2, PRDX6, CCDC137, ACTN4, FLNA, ALYREF, DDOST, GEMIN5, SRSF5, NUSAP1, EBNA1BP2, RFC3, PRPF6, L3MBTL3, RRP1, RPL17, RPL37A, PRDM10, PPIB, PKM, KDM2B, KLF3, HSPA9, POLRMT, RPS25, RFC1, TREX1, EEF2, SPOUT1, RPS18, RPL26, NPM1, CAPZA1, PWP1, FAU, CTCF, LLPH, SRSF3, ZNF740, RPL27A, NTHL1, NOP2, C1orf35, DHX37, ZBTB7A, ZNF335, KLF5, NOLC1, COL6A3, MYH14, RPL18A, MYO5A, POLG2, TPM4, CSTB, YWHAZ, RPN1, DKC1, ACTN1, HSP90AB1, AIM2, ALDOA, RUNX1, VIM, SRP68, LDHA, TRIP12, DHX33, POLR1G, CENPP, UTP23, PRDX1, ZBTB2, USP39, SERPINH1, SKP1, SRSF4, PAK1IP1, DIMT1, UTP11, PC, H1-5, HGF, PDIA3, RPL32, TFPI2, TFAP2A, DHX15, SNRNP40, RPL19, RPL7A, H1-4, U2AF2, MSANTD3, DDX5, APTX, GPATCH4, RPL24, NOP58, IGF2BP3, NKTR, C19orf53, CMAS, LMNA, MDH2, SMARCA1, PFN1, SNRPD1, TPI1, NOP16, DDX24, AP2M1, MLLT10, SYNCRIP, RBM42, HLTF, RPN2, TKT, C12orf43, RP9, ATAD5, NAIF1, NOL12, SFPQ, TOP2A, SPATS2, PCBP1, CCNK, RSBN1L, HADHA, RPL13, BANF1, DHX36, FYTTD1, KLF12, MRPS5, ALS2CL, SRSF7, MAGED2, GAPDH, FBLL1, TUFM, YWHAE, RPS2, RPL4, PIP4K2C, HNRNPA2B1, PCCA, PATZ1, PINX1, XRCC6, RPL29, H1-1, H1-10, RPL36AL, SRPK1, PHB2, MTDH, PLRG1, PARP1, TXN, ENO1, IMP4, PDIA6, SP110, LARP7, CFL1, ANXA5, CXXC5, DDX54, POLR1C, PRP4K, HSP90AA1, GTF3C5, H4C1, KLF16, APEX1, POP1, TMEM43, PRPF4, ATP5F1A, SREK1IP1, AATF, RRP9, BBX, BMS1, SNU13, THYN1, PCBP2, RPL7L1, SP100, EFTUD2, NUCLEOLIN, RPL8, USP7, SRFBP1, TAF3, HJURP, KPNA1, IFI16, RPL18, IKZF2, RPL10A, EIF6, RSL24D1, POLR1F, ANXA1, RPL23, P4HB, RPS9, RPL34, RPF2, MAZ, HNRNPR, HP1BP3, HNRNPK, RBM34, PHF2, FAM111A, RRBP1, SP3, SRP72, ELF1, DDX18, PCBP4, GTF3C2, RPL21, CCDC59, GTF3C4, NKAP, KLF10, CCDC106, FGF2, KPNA3, ELOC, AGTPBP1, TOP1, MRPL38, TAF1D, RBM19, RPS4X, RPL6, MARK2, BCLAF1, GAR1, HPSE, AHCTF1, EFCAB11, UTP3, POP4, NUDT21, RECQL, U2AF1, HNRNPM, PPAN, NSD2, MAP1A, EED, SAMD1, CTSK, KIF23, RPS10, RPS15A, KCNN4, LDHB, FUS, NOP10, NOC4L, YWHAB, DEK, TPM1, RPS8, BOP1, CCDC86, PRKDC, PNKP, H1-0, CHD3, RPS23, RPL10, DPM1, DDX17, MDC1, SPATS2L, SPTY2D1, RPL28, PRPF8, HDGFL2, SRSF1, SRBD1, ISG20L2, ARGLU1, ZNF638, L3MBTL4, NIP7, PES1, RNASEH1, CAVIN1, BUD13, C18orf21, RPL15, NAT10, APOBEC3C, NOP56, NOL9, TAF5, POLR2E, ATP5F1C, VRK3, CDC5L, RFC5, RRP1B, NCBP1, TMCO1, KDM2A, MYO1C, SNRNP200, LRRC59, CLTC, RAD23B, MPRIP, ZNF512B, CKAP4, BAZ1A, SRRM1, DAXX, CENPQ, POLR2H, MRPL22, LYAR, RCL1, SUB1, PPIH, RPL7, SENP5, DDX56, ARL6IP4, RSBN1, PPIA, RACGAP1, EPB41L4B, GPATCH8, HSPB1, FBL, ASPH, ELOB, KRR1, RBM28, RPS15, RPS16, MAP1B, ACTG1, NOC3L, ATP5F1B, WDR12, TSPYL1, EME1, RUVBL1, GNL3L, ZNF148, ABCF1, ASH2L, H1-3, PNPLA6, MYH9, POLR2L, MYBBP1A, UBTF, RPL26L1, CLK3, MUS81, XRN2, DDX31, RPL14, KRI1, MEN1
